Gene lists read by software from the paper's tables and supplementary files (Rummagene). Names were converted to human gene symbols, whatever the organism studied; row order is not kept.

Genes (2083): A2M, A4GNT, ABCA3, ABCA7, ABCB5, ABCC1, ABCC10, ABCC3, ABHD12B, ABHD14A, ABHD14B, ABHD2, ABO, ABTB1, ABTB3, ACACA, ACADM, ACAP3, ACBD7, ACE2, ACIN1, ACLY, ACMSD, ACOT11, ACOT13, ACOT2, ACSM1, ACSM3, ACSS2, ACTBL2, ACVR1C, ACVRL1, ACY3, ADAM15, ADAMTS12, ADAMTS20, ADAMTS7, ADAMTSL3, ADAP1, ADARB2, ADCY6, ADGRG6, ADGRL3, ADH1A, ADH1C, ADH6, ADIPOQ, ADIRF, ADPRM, ADRA2B, AFAP1, AFDN, AFF1, AFF2, AFF4, AFG2A, AGAP6, AGMO, AGPAT5, AGRN, AGT, AHRR, AIFM2, AKAP12, AKAP7, AKR1B15, AKR1C1, AKR1C2, AKR1C4, ALB, ALDH1A3, ALDH1B1, ALDH1L1, ALKBH7, ALOX5AP, ALS2CL, AMACR, AMBP, AMIGO2, AMOTL2, ANGPTL1, ANK1, ANKMY1, ANKRD35, ANKRD36C, ANKRD50, ANKRD52, ANKRD6, ANKRD61, ANO1, ANPEP, ANXA10, ANXA6, ANXA8L1, ANXA9, AP1G2, AP3B2, AP3M2, AP4E1, APCDD1, APCS, APLN, APLP1, APOBEC2, APOBEC3C, APOBEC3F, APOBEC3G, APOO, ARAP2, ARAP3, AREL1, ARGLU1, ARHGAP23, ARHGAP25, ARHGAP27, ARHGAP8, ARHGEF19, ARHGEF2, ARHGEF26, ARL14, ARMH4, ARRDC3, ARSH, ARSI, ARSL, AS3MT, ASAP1, ASAP2, ASCL1, ASCL2, ASGR1, ASGR2, ASXL2, ATAD3B, ATAD5, ATCAY, ATG2A, ATG2B, ATOSA, ATP10B, ATP13A2, ATP23, ATP2B3, ATP5F1D, ATP5MC1, ATP5MC3, ATP5MG, ATP5PD, ATP5PF, ATP5PO, ATP6V0A4, ATP8B2, AUNIP, AUTS2, AXL, AZGP1, B2M, B3GALNT1, B3GALT5, B3GAT2, B3GNT7, B3GNT8, B9D1, BACC1, BAMBI, BARX2, BATF2, BATF3, BCL2A1, BCL2L15, BCL9L, BCO1, BDNF, BEND5, BEST1, BGLAP, BICDL1, BICDL2, BID, BIRC3, BLK, BLM, BLVRB, BMP1, BMP2K, BMP4, BMP8A, BMP8B, BMPR1B, BMX, BNC1, BNIP3, BNIP5, BOLA3, BPGM, BPIFB1, BPIFB2, BRCA1, BRF2, BRICD5, BRINP1, BRIP1, BST1, BST2, BTAF1, BTBD16, BTC, BTN3A1, BTN3A2, BTNL9, BTRC, C11orf52, C12orf57, C14orf132, C1QTNF5, C1R, C1S, C1orf105, C1orf116, C2, C20orf144, C21orf58, C2CD2L, C2CD4B, C3, C4A, C4B, C4BPA, C4BPB, C5orf46, C6, C6orf15, C7, C8A, C9orf72, CA12, CA2, CABCOCO1, CABP4, CACNA1E, CACNG8, CALB1, CALCA, CALCB, CALCOCO1, CAMK1, CAMK1D, CANT1, CAPN2, CAPN6, CAPN8, CAPN9, CAPRIN2, CARD16, CARNS1, CASP1, CASP4, CASP7, CASTOR2, CATSPER2, CATSPERG, CATSPERH, CAVIN2, CBLN1, CBR3, CCDC106, CCDC120, CCDC121, CCDC14, CCDC152, CCDC167, CCDC188, CCDC3, CCDC40, CCDC60, CCDC74A, CCDC80, CCDC85A, CCHCR1, CCK, CCL2, CCL28, CCL8, CCN2, CCN4, CCNB3, CCND1, CCNF, CCNL1, CCNL2, CCP110, CCR6, CD22, CD248, CD300A, CD302, CD36, CD40, CD47, CD74, CDC42BPG, CDCA2, CDCA3, CDCA7, CDCA8, CDH11, CDH12, CDH13, CDH17, CDH23, CDK6, CDKL2, CDX2, CEACAM5, CEACAM6, CEACAM8, CEBPD, CENATAC, CENPI, CEP164, CEP170B, CEP85, CERK, CERS4, CES1, CES2, CES4A, CFAP20DC, CFAP43, CFAP44, CFAP68, CFB, CFH, CFHR3, CFI, CFTR, CGN, CHAD, CHCHD10, CHGA, CHML, CHRDL2, CHST11, CHST9, CHTF18, CIAO2A, CIART, CIB2, CIBAR2, CIITA, CIMAP1B, CIMAP3, CIMIP2C, CISD1, CISH, CITED4, CKAP2L, CKB, CKLF, CLCA4, CLCNKA, CLDN10, CLDN14, CLDN3, CLDN8, CLDND2, CLEC2B, CLEC4M, CLIC2, CLIC3, CLIC5, CLIC6, CLMB, CLN3, CLSTN2, CLTA, CLTRN, CLU, CLUL1, CMC4, CMPK2, CNIH3, CNKSR1, CNKSR2, CNN1, CNN3, CNOT6, CNPY2, CNPY3, CNR1, CNTN1, COA3, COA6, COL13A1, COL14A1, COL15A1, COL16A1, COL17A1, COL1A1, COL1A2, COL22A1, COL28A1, COL3A1, COL4A3, COL5A1, COL5A2, COL6A2, COL6A3, COL9A2, COLEC10, COLEC12, COPS7B, COQ9, CORO2A, CORO6, CORO7, COX4I1, COX5A, COX5B, COX6B1, COX6B2, COX6C, COX7A2, COX7B, COX7C, COX8A, COXFA4, COXFA4L3, CP, CPA4, CPB2, CPM, CPNE4, CPQ, CPT1B, CPVL, CR2, CRACDL, CRCT1, CREB3L3, CREBZF, CRIP1, CRIPTO, CRISP2, CRISP3, CRLF2, CRYAB, CRYGS, CSF1, CSGALNACT1, CSNK2B, CST2, CST4, CST6, CTHRC1, CTNND2, CTSC, CTSE, CTSS, CTTN, CTXND1, CX3CL1, CXCL10, CXCL11, CXCL13, CXCL6, CYB5A, CYB5R2, CYBRD1, CYCS, CYGB, CYP1B1, CYP26B1, CYP2C18, CYP2C8, CYP2J2, CYP2S1, CYP2U1, CYP46A1, CYP4F3, CYP4X1, CYP7B1, CYTH2, CYTH3, DAPK1, DAPP1, DBI, DBNDD2, DCBLD2, DCDC2, DCLK1, DCN, DCPS, DCTPP1, DDHD1, DDI2, DDO, DDR2, DDT, DDX17, DDX5, DDX60, DECR1, DEFB1, DENND2A, DENND3, DEPDC1, DEPDC1B, DEPP1, DGKD, DGKE, DGKH, DHRS13, DHRS4L2, DHRS7, DICER1, DISC1, DKK4, DLGAP1, DMPK, DMRTA1, DNA2, DNAAF3, DNAH1, DNAH17, DNAJB13, DNAJC12, DNAJC4, DNAJC6, DNALI1, DNASE1L2, DNM1, DNPH1, DOCK5, DOCK8, DOCK9, DOK5, DOP1B, DPF3, DPH7, DPP4, DPP8, DPYS, DPYSL2, DRD1, DTX1, DUOX1, DUOXA1, DUSP18, DUSP23, DUSP6, DYNLRB2, EBF1, EBLN2, ECH1, ECI1, ECSIT, EDAR, EDNRB, EEA1, EEF1A1, EFR3A, EFR3B, EGFR, EGLN3, EHBP1L1, EIF2A, EIF3K, EIF5A2, ELAPOR1, ELFN2, ELMO1, ELOVL4, ELOVL7, EMB, EME2, EMILIN1, EML6, EMP1, ENGASE, ENO1, ENPP2, ENPP3, ENTPD3, ENTPD4, EPHA1, EPHA10, EPHA2, EPHA4, EPS8L1, EPS8L3, EPSTI1, ERCC1, ERICH5, ESCO2, ESRP2, ESRRA, ESYT3, ETV7, EVI5, EVPL, EXOC6B, EZR, F10, F11, F3, F5, FAAH2, FABP1, FABP5, FAH, FAM111A, FAM131B, FAM131C, FAM151A, FAM162A, FAM174C, FAM177B, FAM227A, FAM227B, FAM229A, FAM229B, FAM3B, FAM3D, FAM47E-STBD1, FAM78B, FAM81A, FAM9C, FAP, FAR1, FAS, FAT1, FAU, FBLN2, FBLN5, FBXO16, FCGR2A, FCHSD1, FDXR, FER, FER1L6, FEZ1, FFAR4, FGD6, FGF18, FGF7, FGFBP1, FGFR1, FGFR2, FGFRL1, FGGY, FGL2, FHIP1B, FHIP2B, FHL1, FHOD3, FIBIN, FILIP1L, FKBP10, FKBP11, FLI1, FLOT2, FLRT1, FLT3LG, FLT4, FMO4, FN1, FN3K, FNBP1, FOLH1, FOXC2, FOXF1, FOXJ2, FOXL1, FRMD3, FRMD4A, FRY, FRZB, FST, FSTL4, FTH1, FTL, FUNDC2, FUT6, FUT7, FXYD2, FXYD6, FXYD6-FXYD2, FYB1, FYRD1, FZD1, GABARAP, GABBR1, GABRA2, GABRB1, GABRE, GADD45G, GAL3ST1, GALK1, GALNT10, GAN, GAS2, GATA5, GATM, GBE1, GBP1, GBP2, GBP4, GC, GCDH, GCNT1, GCNT2, GCSAM, GDAP1, GDF15, GDNF, GDPD4, GEN1, GFER, GFRA1, GGA3, GGT5, GGT6, GIMAP2, GIPR, GJB2, GJB3, GJB4, GKN2, GLB1L2, GLI2, GLIPR1, GLIS3, GLP1R, GLP2R, GLS, GLYATL2, GMDS, GMPR, GNA14, GNG7, GOLGA7B, GOLGA8A, GOLGA8B, GOLT1A, GON7, GPA33, GPAM, GPC2, GPD1, GPD1L, GPR160, GPR176, GPR35, GPR37, GPR83, GPR87, GPRC5A, GPRC5B, GPRIN3, GRAMD4, GREB1L, GREM2, GRID1, GRIN2A, GRIP2, GRK3, GRK5, GSDME, GSE1, GSTM2, GTF3A, GTF3C6, GUCA2A, GUCY1A1, GYPC, H2AC11, H2BC9, HAAO, HABP2, HAO1, HAUS4, HAUS6, HAVCR1, HCK, HCN4, HDAC7, HDAC9, HDDC2, HEPACAM2, HEPH, HERC5, HERC6, HEXD, HGF, HHEX, HHIP, HHLA1, HIGD1B, HINT1, HKDC1, HLA-DOA, HLF, HLTF, HMGA1, HMGA2, HMGCR, HMGCS1, HMMR, HMOX1, HNMT, HOMER2, HOXB2, HP1BP3, HPGD, HPGDS, HR, HRH1, HS3ST5, HS6ST3, HSCB, HSD3B7, HSF2BP, HSPB1, HSPE1, HSPG2, HTATIP2, HTR3A, HUNK, HYAL4, HYCC1, HYCC2, ICAM1, ICAM3, ID1, ID2, ID3, ID4, IDH2, IDNK, IFI16, IFI27, IFI27L1, IFI30, IFI35, IFI44, IFI44L, IFI6, IFIH1, IFIT1, IFIT3, IFIT5, IFITM1, IFITM2, IFITM3, IFNAR2, IFNE, IFNGR1, IFT172, IFT22, IGF2, IGFBP2, IGFBP7, IKBKB, IL11RA, IL15, IL1A, IL1B, IL1R1, IL1RAPL2, IL20RA, IL22RA1, IL23A, IL24, IL27RA, IL32, IL33R, IL36R, IL6, IL7, IMPA2, INA, INCENP, ING5, INHBA, INMT, INSYN1, IQCE, IQCK, IQGAP3, IRAG2, IRF2BPL, IRX2, ISG15, ISG20, ISOC2, ITGA11, ITGA2, ITGA3, ITGA6, ITGB1, ITGB1BP2, ITGB4, ITGB5, ITIH2, ITPK1, ITPRID1, ITPRIP, IYD, JAG1, JMY, JUN, KATNIP, KBTBD3, KCNB1, KCNC3, KCNJ10, KCNJ15, KCNJ16, KCNJ3, KCNJ4, KCNJ8, KCNK13, KCNMA1, KCNV1, KCTD14, KCTD15, KHNYN, KIAA1549L, KIAA1755, KIAA1958, KIF14, KIF18B, KIF20B, KIF23, KIF26A, KIF5A, KIF7, KIRREL1, KISS1, KIT, KIZ, KL, KLF2, KLF7, KLHDC7B, KLHDC8B, KLHL13, KLHL17, KLK10, KLK11, KLK13, KLK6, KLK7, KLKB1, KNL1, KNSTRN, KRT13, KRT15, KRT16, KRT18, KRT23, KRT5, KRT6B, KRT6C, KRT81, KYNU, L3HYPDH, L3MBTL1, L3MBTL4, LAGE3, LAMA5, LAMC3, LAP3, LCN2, LCOR, LDHD, LDLR, LDLRAD4, LENG8, LGALS3, LGALS9, LGI3, LGR4, LHX4, LIF, LILRB3, LIMCH1, LINGO1, LINGO2, LIPC, LIPE, LMO2, LMO7, LMTK1, LNX1, LOX, LOXL4, LPAR1, LPAR5, LPCAT4, LPIN1, LRATD1, LRCH4, LRFN4, LRG1, LRIG1, LRMDA, LRP11, LRP8, LRRC19, LRRC23, LRRC3, LRRC31, LRRC36, LRRC37A, LRRC39, LRRC49, LRRC66, LRRC8A, LRRK1, LRRN4, LSG1, LSM2, LSS, LTB, LTBP1, LTBP3, LTC4S, LTF, LUC7L3, LUZP2, LXN, LY6E, LY6G5B, LY96, LYSMD2, LYZ, MACROD1, MADCAM1, MAF, MAFA, MAGIX, MALL, MAN2C1, MAOA, MAP2K6, MAP3K20, MAP3K3, MAP4K3, MAPK8IP3, MARCHF3, MASP1, MASP2, MB, MBNL2, MBOAT2, MCRIP2, MCTP1, MDM4, MDP1, MEAK7, MED13L, MEF2C, MEGF6, MEI4, MESP1, MEX3A, MFAP5, MGAM2, MGST1, MICAL1, MICAL2, MICOS13, MIDEAS, MILR1, MIMS1, MINDY2, MIS12, MKRN2OS, MLPH, MLXIPL, MMACHC, MMEL1, MMP1, MMP12, MMP2, MMP28, MMP3, MMP7, MMRN2, MOGAT3, MORN2, MORN3, MORN4, MPC2, MPP7, MPRIP, MR1, MRAP2, MRAS, MRLN, MROH6, MROH7, MRPL12, MRPL15, MRPL21, MRPL23, MRPL27, MRPS12, MRPS24, MRTFB, MS4A8, MSANTD3, MSLN, MSRB1, MST1R, MT1F, MT3, MTCL1, MTCL2, MTFP1, MTMR11, MTUS2, MUC1, MUC17, MUC6, MUC7, MUCL3, MX1, MX2, MXRA5, MYB, MYEF2, MYEOV, MYH11, MYH15, MYL9, MYO15B, MYO18A, MYO1A, MYO5C, MYOF, MYOM1, MYRF, MYSM1, MZF1, MZT2B, N4BP2L1, NAA16, NACA, NBEAL1, NBEAL2, NBPF3, NCALD, NCAM1, NCAPD3, NCCRP1, NCF4, NCMAP, NCOA7, NDRG2, NDRG4, NDST2, NDUFA1, NDUFA13, NDUFA6, NDUFA8, NDUFAF4, NDUFAF5, NDUFB10, NDUFB11, NDUFB5, NDUFB6, NDUFB7, NDUFC1, NDUFS3, NDUFS4, NECAB3, NEFM, NELL2, NENF, NFAT5, NFATC1, NFATC2IP, NFKBIE, NFKBIZ, NFRKB, NFU1, NHERF4, NHS, NINJ1, NIPAL1, NKTR, NKX3-1, NLRP11, NMB, NME2, NME9, NMI, NMNAT2, NMU, NNAT, NNMT, NOB1, NOP53, NOPCHAP1, NOTCH3, NOX4, NOXO1, NPHP3, NPIPB2, NPIPB4, NPIPB5, NPIPB9, NPL, NPM3, NPTX1, NPTX2, NPY1R, NPY4R2, NR1H4, NR1I2, NRAP, NRBP2, NREP, NRG3, NRIP3, NRN1, NRP2, NT5C3A, NT5DC3, NT5E, NTAN1, NTSR1, NUCB2, NUDT11, NUMBL, NUP210, NUPR1, NUTM1, NUTM2G, NXF1, OAS1, OAS2, OAS3, OBSL1, ODAM, OGA, OGDHL, OGT, OLFM2, OLFML3, ONECUT1, ONECUT2, ONECUT3, OR2C1, OR51E1, OR52B2, OSBPL3, OSBPL6, OSBPL7, OSGIN1, OTC, OTOP3, OTUD3, OXTR, P2RX4, P2RX6, P2RY2, PABPC1L, PACRG, PAFAH1B3, PAK5, PALMD, PAN2, PAPPA, PAPSS2, PAQR6, PARD6B, PARP14, PARP9, PARPBP, PBLD, PCCA, PCDH1, PCDH18, PCDHB10, PCDHB13, PCDHB14, PCDHB15, PCDHB9, PCDHGA1, PCDHGA5, PCDHGA6, PCNT, PCNX3, PCSK6, PCSK9, PDE4A, PDGFA, PDGFD, PDGFRL, PDHA1, PDK3, PDLIM1, PDPN, PDZD7, PDZK1IP1, PDZRN3, PEAR1, PECAM1, PEG3, PELI2, PEMT, PFDN5, PFKFB1, PFN4, PGBD2, PHACTR2, PHACTR3, PHB2, PHETA2, PHEX, PHF11, PHF20L1, PHGR1, PHIP, PHLPP1, PHLPP2, PHYH, PHYHIP, PHYHIPL, PIAS3, PID1, PIERCE1, PIEZO1, PIGL, PIGR, PIGZ, PIH1D2, PIK3C2B, PIKFYVE, PILRB, PIM1, PINLYP, PIP, PIR, PITPNM3, PJVK, PKIG, PKNOX2, PLA1A, PLA2G4C, PLAAT4, PLAAT5, PLAC8, PLAC9, PLBD1, PLCB1, PLCB4, PLCD3, PLCE1, PLCG1, PLCH2, PLCXD1, PLCXD3, PLD6, PLEC, PLEKHA2, PLEKHA4, PLEKHA7, PLEKHG5, PLEKHG7, PLEKHM1, PLEKHM3, PLEKHS1, PLK1, PLK4, PLPPR4, PLXNA2, PLXND1, PMVK, PNCK, PNISR, PNMA1, PNPLA2, POC1A, PODXL, POGZ, POLE, POLR3C, POMK, POSTN, POU6F2, PPA1, PPBP, PPFIA1, PPFIBP1, PPIF, PPIP5K1, PPL, PPP1R12B, PPP1R1B, PPP2R2C, PRCP, PRDM15, PRDX4, PRICKLE2, PRICKLE4, PROM1, PROS1, PROSER3, PROX2, PRPF38B, PRPF39, PRRG1, PRTFDC1, PRTG, PRXL2C, PSAPL1, PSG11, PSG3, PSG7, PSMB10, PSTPIP2, PTCHD4, PTGER4, PTK2B, PTK6, PTN, PTP4A3, PTPA, PTPN13, PTPN14, PTPRN2, PTPRS, PTX3, PVRIG, PXN, PYROXD2, QPCT, RAB19, RAB38, RAB3B, RAB3IL1, RABGAP1, RABGAP1L, RAET1L, RALGPS2, RANBP2, RAPGEF2, RAPGEF3, RAPGEF5, RAPGEFL1, RARRES1, RARRES2, RASAL2, RASD1, RASL10B, RASSF10, RASSF6, RBM14-RBM4, RBM6, RBP4, RBP5, RCAN1, RCN3, RDH5, REC8, RECQL5, REEP1, REEP4, REG1A, REG3A, REG4, RELB, RELN, RERG, RETREG1, RFXANK, RGCC, RGL3, RGN, RGPD8, RGS11, RGS13, RGS2, RGS5, RHBDF1, RHOBTB3, RHOV, RHPN1, RIC3, RIIAD1, RIMOC1, RIN2, RINL, RLBP1, RLN2, RNASE7, RNASEH2B, RNF183, RNF207, RNF43, RNLS, RNPC3, ROCK1, RORC, RPE65, RPF2, RPL10, RPL10A, RPL12, RPL13, RPL13A, RPL17, RPL18A, RPL19, RPL21, RPL23, RPL24, RPL26, RPL27, RPL27A, RPL3, RPL30, RPL31, RPL32, RPL34, RPL35, RPL35A, RPL36A, RPL37, RPL37A, RPL38, RPL39, RPL41, RPL9, RPLP2, RPS10, RPS11, RPS12, RPS13, RPS14, RPS15A, RPS16, RPS18, RPS19, RPS21, RPS27, RPS27A, RPS28, RPS29, RPS3, RPS3A, RPS4X, RPS5, RPS6, RPS6KL1, RPS7, RPS8, RPS9, RRAGD, RSAD2, RSKR, RSPH3, RSRP1, RTEL1, RTN1, RTN4RL2, RTP4, RUBCN, RUBCNL, RUMY3, RWDD1, S100A4, S100P, S1PR1, S1PR2, S1PR3, SAA1, SAA2, SAA2-SAA4, SACK1A, SAMD5, SAMD9L, SAP25, SATB2, SBK1, SCART1, SCD, SCG3, SCGB2A1, SCGB3A2, SCMH1, SCN1B, SCN8A, SCNN1A, SCPEP1, SCTR, SDK2, SEC14L4, SEC23A, SEC31B, SECTM1, SELENOM, SELENOP, SELP, SEMA3A, SEMA3C, SEMA3F, SEMA4F, SEMA4G, SEMA5A, SEMA6B, SEPTIN6, SERF2, SERPINA3, SERPINA4, SERPINA5, SERPINA6, SERPINB8, SERPINB9, SERPING1, SETBP1, SETMAR, SFTPA2, SFXN3, SFXN4, SGO1, SH2D1B, SH3BGRL, SH3D19, SH3GL2, SH3GLB2, SHC2, SHF, SHISAL2A, SHLD1, SIDT1, SIGLEC15, SIN3B, SIRT4, SKA1, SKI, SKIL, SKP2, SLAMF7, SLC10A2, SLC12A6, SLC14A1, SLC15A1, SLC15A2, SLC15A3, SLC16A1, SLC16A11, SLC16A4, SLC16A5, SLC17A1, SLC17A7, SLC19A3, SLC22A9, SLC24A3, SLC25A24, SLC25A27, SLC25A36, SLC25A6, SLC26A6, SLC26A8, SLC28A1, SLC29A1, SLC29A3, SLC2A3, SLC2A6, SLC38A2, SLC38A5, SLC39A8, SLC43A3, SLC45A1, SLC45A4, SLC48A1, SLC5A1, SLC5A3, SLC5A5, SLC6A1, SLC8A2, SLCO2B1, SLCO3A1, SLCO5A1, SMAD3, SMAD6, SMAD7, SMC1B, SMC4, SMCHD1, SMCO4, SMIM1, SMIM10, SMIM26, SMIM5, SMPD3, SNRPN, SNTB2, SNX16, SNX22, SNX3, SOCS1, SOD2, SOD3, SORBS3, SORCS2, SORD, SOS1, SOX12, SOX13, SOX17, SOX2, SP110, SPAG17, SPAG6, SPARC, SPATA46, SPC25, SPDL1, SPIB, SPIN2A, SPINK1, SPINK13, SPINK4, SPMIP4, SPMIP6, SPNS3, SPOCD1, SPOCK2, SPON2, SPP1, SPR, SPRED3, SPTB, SQSTM1, SRD5A3, SREBF1, SRPX2, SRRM2, SRSF12, SRSF5, SSBP2, SSC4D, SST, SSTR2, SSTR5, ST3GAL1, ST3GAL2, ST3GAL5, ST3GAL6, ST6GAL2, ST6GALNAC1, ST6GALNAC3, ST8SIA1, STAG3, STARD13, STARD9, STBD1, STEAP1, STIMATE-MUSTN1, STK10, STK17B, STK32A, STK32B, STK36, STMN2, STOM, STON2, STRIP2, STX16, STX17, STX19, STX8, STXBP6, SUGCT, SUGP2, SULT1A3, SULT1C4, SULT2B1, SUSD4, SVBP, SVOPL, SYNE3, SYNGR1, SYNPR, SYT1, SYT9, TAB3, TACC1, TAF4B, TAGLN, TAOK1, TASOR2, TATDN1, TBC1D10C, TBC1D24, TBC1D3B, TBX18, TBX3, TCEA3, TCF15, TCF21, TCN1, TCN2, TDRD6, TEAD1, TECPR1, TEK, TEPSIN, TERB1, TEX9, TFF2, TFF3, TFPI2, TFPT, TGFA, TGFB1I1, TGM1, THAP4, THOC2, TIA1, TIAM1, TICRR, TIFA, TIMM9, TIMP1, TIMP2, TIMP3, TIMP4, TINAG, TINAGL1, TLE1, TLE2, TLE3, TLR1, TLR2, TLR3, TLR4, TM6SF2, TM7SF2, TMC7, TMCC3, TMEFF2, TMEM100, TMEM116, TMEM117, TMEM126A, TMEM139, TMEM141, TMEM14C, TMEM150B, TMEM150C, TMEM151A, TMEM169, TMEM171, TMEM176A, TMEM176B, TMEM178A, TMEM178B, TMEM184B, TMEM213, TMEM245, TMEM266, TMEM37, TMEM38A, TMEM41B, TMEM45A, TMEM82, TMEM86B, TMEM98, TMOD1, TMPPE, TMSB15B, TMSB4X, TMTC3, TMX4, TNFAIP3, TNFRSF11B, TNFRSF25, TNFRSF9, TNFSF10, TNFSF11, TNFSF12, TNFSF13, TNFSF15, TNK2, TNNI2, TNRC18, TNS4, TOM1L2, TOMM22, TOMM7, TOP3B, TP53INP2, TP73, TPD52L1, TPT1, TRAK1, TRAM2, TRAPPC14, TRAPPC2B, TREH, TRIB2, TRIL, TRIM22, TRIM31, TRIM41, TRIM62, TRIM69, TRIM7, TRIM73, TRIP6, TRNP1, TRPC1, TRPM4, TRPM8, TRPV2, TRPV4, TSGA10, TSHZ3, TSPAN10, TSPAN14, TSPAN19, TSPAN33, TSPAN6, TSSK4, TTC13, TTC39A, TTC39C, TTC7A, TTLL10, TTLL2, TTLL6, TTR, TUBA8, TUBB2B, TWIST1, TXK, TXNDC15, TYMP, UACA, UBAP1L, UBD, UBE2E2, UBE2L6, UBE2QL1, UBE3D, UBN2, UBR3, UCP2, UFC1, UGT1A10, UGT1A6, UGT2A3, UGT8, UHRF2, ULK1, UNC13A, UNC5A, UNC5B, UNC5C, UPK1B, UPK3B, UQCR11, UQCRB, UQCRH, USE1, USP18, USP2, USP35, USP44, USP45, USP50, UST, UVSSA, UXT, VAMP1, VANGL1, VASH1, VAV3, VCAM1, VCAN, VEGFB, VEPH1, VGLL3, VIL1, VILL, VIM, VIPR1, VKORC1, VMAC, VNN2, VPS13A, VSIG10L, VSIR, VSNL1, VSTM5, VTCN1, VWA2, VXN, WDR37, WDR47, WDR62, WDR91, WFDC2, WIF1, WLS, WNT10A, WNT10B, WNT16, WNT5A, WNT7A, WSB1, WSCD1, WWC3, XBP1, XDH, XRCC2, XRCC3, XRCC4, XYLT1, YBEY, YIF1B, YJEFN3, YTHDC2, ZBED2, ZBED6, ZBTB20, ZBTB49, ZBTB7C, ZBTB8B, ZC3H12B, ZDHHC1, ZDHHC17, ZDHHC20, ZFC3H1, ZFHX2, ZGRF1, ZMIZ1, ZNF101, ZNF169, ZNF185, ZNF219, ZNF224, ZNF239, ZNF273, ZNF277, ZNF32, ZNF358, ZNF415, ZNF440, ZNF442, ZNF449, ZNF451, ZNF454, ZNF483, ZNF486, ZNF488, ZNF506, ZNF518A, ZNF524, ZNF581, ZNF585A, ZNF593, ZNF618, ZNF662, ZNF669, ZNF684, ZNF692, ZNF697, ZNF740, ZNF772, ZNF836, ZNF93, ZPLD1, ZSWIM3, ZSWIM4
Column: HEP-73-247-s012.xlsx-IHBD_CHIR_vs_IHBD_NO_CHIR-Gene_name
Caption: both IHBD_NO CHIR and EHBD organoids compared to IHBD_CHIR organoids (Fig. 7C; Supporting File **S9**)  File S9  Click here for additional data file

Genes (1377): A1CF, AADAC, ABCA12, ABCA13, ABCA3, ABCB1, ABCB6, ABI3BP, ABO, ABTB1, ACKR4, ACTBL2, ACY3, ACYP2, ADAM15, ADAMTS1, ADAMTS14, ADAMTS17, ADAMTS9, ADCY7, ADGRF5, ADGRG5, ADGRG6, ADH4, ADIRF, ADORA1, AFF2, AGT, AIF1L, AIFM2, AKAP12, AKAP5, AKNAD1, AKR1B10, AKR1C1, AKR1C2, AKR1C3, AKR1C4, AKT3, ALDH1A3, ALDH3A1, ALDH3B2, ALKAL2, ALPP, AMBP, AMIGO1, AMIGO2, AMPD3, ANK1, ANKK1, ANKRD1, ANKRD30BL, ANKRD35, ANKRD65, ANKRD9, ANLN, ANO3, ANO9, ANPEP, ANXA13, ANXA4, ANXA6, ANXA8, ANXA8L1, AOC1, AP1M1, AP2A2, AP3B2, APBB1IP, APC2, APCS, APLN, APLP1, APOBEC1, APOBEC3C, APOBEC3D, APOBEC3G, APOL1, AQP1, ARG2, ARHGDIB, ARHGEF39, ARL11, ARL14, ARL9, ARMCX2, ARMH4, ARRDC2, ARSH, ARSI, ASCL2, ASGR1, ASPA, ASPM, ASRGL1, ATAD2, ATAD3C, ATAD5, ATF7IP2, ATP10A, ATP10B, ATP2B4, ATP8B2, AURKA, AURKB, AXL, B2M, B3GALNT1, B3GAT1, B3GNT5, B3GNT6, BARX2, BATF2, BBLN, BCL11A, BCL2L15, BCO1, BDKRB1, BDKRB2, BEND5, BEX1, BEX2, BEX4, BEX5, BHLHE41, BICDL2, BLM, BMERB1, BMP1, BMP4, BMP6, BMP7, BMPR1B, BNC1, BOC, BORCS6, BRCA1, BRD3OS, BRME1, BRSK2, BST1, BTBD16, BTG3, BTN3A2, BTN3A3, BTNL9, BUB1, C1QTNF1, C1R, C1orf116, C1orf122, C2CD2L, C2CD4B, C2CD4C, C4BPA, C4BPB, C5orf46, C6orf15, C9orf43, CA12, CACHD1, CACNA1B, CACNA1E, CACNA1H, CACNA2D3, CACNB1, CADM1, CADPS, CALB2, CALCOCO1, CALCRL, CAMK2N2, CANT1, CAPN13, CAPN6, CAPRIN2, CASP1, CASP10, CASR, CBFA2T3, CBLN1, CBR3, CBX7, CCBE1, CCDC107, CCDC141, CCDC15, CCDC150, CCDC169, CCDC181, CCDC188, CCDC28A, CCDC40, CCDC60, CCDC74A, CCDC8, CCDC80, CCDC88C, CCK, CCN1, CCN2, CCNA2, CCNB1, CCNB2, CCNB3, CCNE2, CCNF, CCNI2, CCRL2, CCSER1, CD109, CD163L1, CD1D, CD22, CD40, CD5, CD59, CD70, CDC25A, CDC25B, CDC42EP2, CDC45, CDC7, CDCA7, CDCA8, CDH17, CDH23, CDH26, CDH4, CDH6, CDKN1C, CDKN2A, CDKN2B, CENPE, CENPH, CENPI, CENPK, CENPM, CENPU, CENPW, CES2, CFAP263, CFAP43, CFAP44, CFH, CFHR3, CFI, CGAS, CHAF1A, CHAF1B, CHEK1, CHML, CHRFAM7A, CHRM3, CHRNA5, CHRNA7, CHRNB1, CHST11, CHST12, CHST3, CHST7, CIART, CIB2, CIDEC, CILP2, CIMAP3, CIMIP2C, CISH, CIT, CKB, CLCA4, CLDN10, CLDN9, CLDND2, CLEC11A, CLEC7A, CLIC5, CLMB, CLSTN2, CLTRN, CLU, CMKLR2, CMPK2, CNFN, CNGA1, CNTLN, CNTN1, COG6, COL13A1, COL16A1, COL6A1, COQ8A, CORO2B, COXFA4L3, CP, CPA4, CPAP, CPLX2, CPM, CPNE4, CRACR2A, CRCT1, CREB3L1, CREB3L3, CREBRF, CRELD1, CRIPTO, CRISP2, CRISP3, CRMP1, CRYBG3, CSF2RA, CSNK2B, CST2, CST4, CST5, CST6, CTNNA3, CTNND2, CTSE, CTSF, CTSS, CTXN1, CXCL17, CXCR5, CYB5R2, CYP1B1, CYP26B1, CYP2D6, CYP2S1, CYP4X1, CYSTM1, CYTIP, DACH1, DAPL1, DAPP1, DAW1, DBNDD2, DCAF12L1, DCLRE1B, DDO, DDX60, DEF6, DHFR, DIAPH3, DIRAS2, DISC1, DKK3, DLEC1, DMC1, DNA2, DNAAF3, DNAH12, DNAH2, DNAJA4, DNAJC6, DNER, DNM1, DOCK8, DPF3, DRAM1, DSCAML1, DSCC1, DSG3, DTNB, DTX2, DUOX1, DUOXA1, DUSP6, DUSP8, DYDC2, DYNC1I1, DYNC2H1, DZIP1, E2F7, E2F8, EDN3, EEF1A2, EFHC2, EFR3B, EGFL7, EGFLAM, EGFR, EGLN3, EIF2AK2, ELAPOR1, ELF5, ELFN2, ELOVL4, EMX2, ENO1, ENPP5, ENTPD3, EPHA7, EPHB6, EPHX4, EPSTI1, ERCC6L, ERICH5, ERICH6B, ERMN, ERP27, ESCO2, ESPL1, ESPN, ETFB, ETV7, EVC, EVI2B, EXO1, EXOSC9, EZH2, F12, F2, FABP1, FAM111B, FAM131B, FAM177B, FAM184A, FAM20C, FAM228A, FAM78B, FAM9C, FANCA, FANCD2, FANCG, FANCI, FAT4, FBLN5, FBXO2, FBXO32, FBXO5, FBXW10B, FCGBP, FEN1, FERMT2, FGD5, FGF14, FGF18, FGF19, FGF2, FGFR1, FGFR3, FGG, FIBCD1, FIRRM, FKBP11, FKBP2, FKBP4, FLG, FLRT2, FN3K, FNDC10, FOLH1, FOLR1, FOXC1, FOXM1, FRAT1, FREM2, FRMD3, FRMD4A, FST, FUT9, FZD10, FZD2, FZD8, GABRA2, GABRP, GAL3ST1, GALNT13, GALNT18, GAS2, GAS6, GASK1B, GATA4, GATA5, GBP1, GBP2, GC, GCNT1, GCNT2, GDPD2, GDPD4, GDPD5, GEN1, GGCT, GGT1, GIMAP2, GINS2, GJB1, GJB2, GJB4, GLIPR1, GLYATL2, GNA14, GNA15, GNAZ, GNE, GNG3, GNG7, GPR132, GPR137C, GPR160, GPR87, GPRIN3, GPX7, GRAMD1A, GRAMD2B, GRAP, GRAPL, GRB10, GRIA3, GRIN2B, GRK5, GSDMC, GSDME, GSTM2, GSTM4, GTF2IRD1, GTSE1, GUCA2A, H2AC11, H2AC6, H2BC21, H2BC26, H2BC4, H2BC5, H2BC8, H3C4, H4C5, H4C8, HACD4, HADH, HAGH, HAP1, HAVCR1, HCAR1, HCFC1R1, HCN1, HCN2, HCN4, HDAC5, HDAC9, HEBP1, HECTD2, HEG1, HELB, HELLS, HERC5, HERC6, HLA-DOB, HMSD, HOGA1, HOXB2, HOXB3, HOXB6, HOXC4, HPGD, HPGDS, HPSE, HRC, HRNR, HROB, HS3ST1, HS6ST3, HSD17B11, HSD17B2, HSD17B6, HSPB1, HTR1B, HTR3A, HTRA1, HYAL1, HYAL2, HYAL3, HYAL4, ID2, ID3, ID4, IFFO1, IFI16, IFI27, IFI44, IFI44L, IFI6, IFIH1, IFIT1, IFIT3, IFITM1, IFITM2, IFITM3, IFT172, IGF2, IGFBP5, IGFBP6, IGFBPL1, IGFL1, IGFL2, IGFL4, IGSF10, IHH, IL15, IL17RB, IL23A, IL33R, INA, INMT, INPP5D, INPP5K, INSC, INSL3, IPCEF1, IQCB1, IQGAP3, IQUB, IRAK3, IRF4, IRS2, ISG15, ISG20, ITGA2, ITGA3, ITGB3BP, ITGB5, ITGB6, ITGB8, ITIH2, IYD, JPH2, KBTBD12, KCNC3, KCND2, KCNJ15, KCNJ3, KCNK13, KCNS1, KCNU1, KCTD12, KCTD14, KIAA1217, KIAA1549, KIF11, KIF12, KIF15, KIF18A, KIF20A, KIF20B, KIF23, KIF24, KIF26B, KIF2C, KIF3A, KIF4A, KIF5C, KIFC1, KIRREL1, KISS1, KIZ, KLC3, KLF11, KLF12, KLF2, KLHL14, KLHL24, KLHL3, KLHL30, KLK10, KLK13, KLRF1, KNTC1, KRT13, KRT15, KRT16, KRT222, KRT23, KRT6B, KRT8, KRT81, KRTAP3-1, KYNU, LAMP3, LANCL3, LDHC, LDLRAD4, LDOC1, LEKR1, LENG8, LGALS2, LGALS4, LGALS9, LGI3, LGR6, LIG1, LIMCH1, LIN7A, LIN9, LIPT2, LIX1L, LMNB1, LMTK3, LPAR1, LPAR3, LPCAT4, LRIG1, LRRC19, LRRC31, LRRC4, LRRC49, LRRC73, LRRC75B, LRRCC1, LRRN1, LRRN3, LRRTM1, LTBP1, LTBP3, LUM, LURAP1, LUZP2, LXN, LY6D, LYPD5, LYRM9, M1AP, MAB21L2, MAD2L1, MAFF, MAFK, MAGED4, MAGED4B, MAGEE1, MAOA, MAP2, MAP7D3, MAPK11, MAPK4, MARCHF2, MAST4, MBOAT2, MCF2L, MCIDAS, MCM10, MCM2, MCM4, MCM5, MCM6, MCM8, MCTP1, MDGA1, MEDAG, MELK, METRN, MEX3A, MFSD2B, MGAM, MGAM2, MGAT2, MISP3, MMD, MME, MMP1, MMP15, MMP28, MMP7, MNS1, MOGAT3, MOV10, MPDZ, MPP7, MRAP2, MRPL41, MS4A8, MSLN, MSX2, MTMR2, MTSS2, MUC1, MUC13, MUC21, MUC3A, MVB12B, MX1, MX2, MYB, MYBL2, MYEOV, MYL9, MYLIP, MYO19, MYO7B, MYRIP, N4BP2, NAALADL1, NALF2, NANOS1, NAP1L2, NATD1, NAV1, NBR1, NCAM1, NCAPG, NCAPG2, NCAPH, NCF4, NCKAP5, NDC80, NDN, NDNF, NDP, NDRG4, NEIL3, NEK2, NEMP2, NEXN, NFAM1, NFATC2, NFKBIZ, NHERF4, NIBAN1, NICOL1, NID2, NKX3-1, NMB, NMI, NMNAT2, NOD1, NOTCH1, NOTCH3, NOTUM, NOX1, NPC1L1, NPFFR1, NPL, NPM2, NPPB, NPTX2, NQO1, NR0B2, NR2F1, NRARP, NREP, NRG2, NRG3, NRM, NRN1, NT5E, NTSR1, NUDT11, NUDT4, NUF2, NUMBL, OAF, OAS1, OAS2, OAS3, OASL, ODAM, OLFM1, OR2C1, ORC1, OTC, P2RX5, P2RX6, P2RY2, PADI1, PADI2, PAH, PALLD, PALS2, PAPLN, PAQR5, PARP14, PARP15, PARP9, PATL2, PAX2, PAX9, PBXIP1, PCDHA10, PCDHA3, PCDHB11, PCDHB13, PCDHB14, PCDHB15, PCDHB6, PCDHB7, PCDHGA1, PCDHGA11, PCDHGC4, PCLAF, PCNA, PCSK1N, PCSK6, PDE3A, PDE4A, PDGFD, PDK4, PDLIM4, PDZD7, PDZK1, PDZRN3, PEAR1, PER2, PGBD2, PGGHG, PHEX, PHF11, PHGR1, PI3, PID1, PIK3AP1, PIK3R3, PIMREG, PINK1, PIP5KL1, PIR, PKDCC, PKN3, PLA1A, PLA2G10, PLA2G3, PLA2G4A, PLA2G4F, PLA2G6, PLAAT2, PLAAT4, PLAAT5, PLAC9, PLBD1, PLCB1, PLCB4, PLCD3, PLCH1, PLD1, PLD6, PLEKHA4, PLEKHB1, PLEKHG1, PLEKHG7, PLEKHH2, PLEKHS1, PLK1, PLK4, PLPP4, PLTP, PLXDC2, PMCH, PNPLA2, POC1B-GALNT4, POLD4, POLE, POLE2, POLE4, PON3, POU2F3, POU6F2, PPBP, PPEF1, PPM1J, PPP1R16B, PPP1R1B, PPP2R2A, PRAF2, PRC1, PRDM1, PRDM16, PRDM5, PRIM1, PROM1, PRR5L, PRRT3, PRSS33, PRTFDC1, PSAPL1, PSG3, PSTPIP2, PTAFR, PTCHD4, PTGER4, PTGES, PTP4A3, PTPN20, PTPN22, PTPRB, PTPRD, PTPRR, PTTG1IP, RAB27A, RAB6B, RAD51, RAD51AP1, RAD54B, RAET1L, RAI2, RAP1GAP, RAPGEF3, RAPGEF4, RARRES1, RASA4, RASGEF1B, RASGRP1, RASGRP3, RASIP1, RASL10B, RASSF2, RASSF6, RASSF8, RBL1, RBP2, RCAN2, REG4, RELN, REN, RERG, REXO5, RFC3, RFC4, RGCC, RGS2, RGS5, RGS7, RHBDD2, RHOBTB1, RIMS2, RLN2, RMI1, RNASE1, RNASEH2A, RNASEH2B, RNASET2, RNF112, RNF152, RNF183, RNF213, RNF217, RPE65, RPS25, RRAGD, RRM1, RSAD2, RSPH1, RTKN2, RTL8C, RTN2, S100A4, S1PR1, S1PR2, SAA2, SALL1, SALL4, SAMD3, SAMD4A, SAMD5, SAMD9, SAMD9L, SAMHD1, SASS6, SATB2, SAXO5, SCGB3A1, SCN8A, SCNN1A, SDC1, SDC2, SDK2, SECTM1, SELENOM, SELP, SELPLG, SEMA3E, SEMA3F, SEMA4F, SEMA6A, SEMG1, SERPINA4, SERPINA5, SERPINB5, SERPINE1, SERPING1, SETBP1, SFRP1, SFRP5, SFTPA2, SFXN2, SGO1, SGO2, SGSH, SH3BP1, SH3GL2, SHF, SHH, SHISA2, SHISAL2A, SIDT1, SIRPA, SKA1, SLAMF7, SLC10A2, SLC13A3, SLC14A1, SLC15A2, SLC16A4, SLC16A5, SLC16A7, SLC22A17, SLC26A11, SLC26A8, SLC26A9, SLC29A3, SLC2A6, SLC2A9, SLC33A2, SLC38A5, SLC39A8, SLC41A2, SLC43A3, SLC45A1, SLC47A1, SLC48A1, SLC68A1, SLC6A11, SLC6A14, SLC6A19, SLC6A20, SLC6A8, SLC7A8, SLCO2B1, SLCO4C1, SLFN12, SLFN13, SLITRK6, SLPI, SMAD6, SMC2, SMIM10, SMIM10L2B, SMPD1, SNCG, SOBP, SORBS3, SOSTDC1, SOWAHA, SP110, SPAG5, SPARCL1, SPIN4, SPINK13, SPNS3, SPON1, SPRR1B, SPTB, SPTBN2, SRPX2, SRSF12, SSC5D, SSTR2, SSTR5, ST3GAL1, ST3GAL5, ST6GAL2, ST6GALNAC3, ST8SIA3, STEAP1, STEAP4, STIL, STING1, STK32A, STK32B, STMN2, STOM, STX19, SUSD4, SVEP1, SYBU, SYCE3, SYCP2, SYNE3, SYNPR, SYT12, SYT9, TACC3, TACSTD2, TAGLN, TAP1, TAP2, TBC1D31, TBC1D32, TBCD, TBKBP1, TBX18, TCN2, TEAD2, TENM4, TEPSIN, TESMIN, TET1, TEX15, TF, TFAP2C, TFCP2L1, TFF2, TFF3, TFPI2, TFR2, TGFA, TGM3, THBD, THBS2, THEM5, TICRR, TIFA, TIMP2, TIMP3, TINAGL1, TK1, TLCD5, TLL2, TLN2, TLR1, TLR2, TLR3, TLR4, TLR6, TM4SF1, TM4SF18, TM4SF4, TM4SF5, TM6SF2, TM7SF2, TMED9, TMEM117, TMEM131L, TMEM132A, TMEM132B, TMEM150B, TMEM151A, TMEM154, TMEM160, TMEM178A, TMEM178B, TMEM191C, TMEM255B, TMEM63C, TMEM71, TMEM86B, TMPO, TMPRSS2, TMPRSS5, TNFRSF11B, TNFRSF12A, TNFRSF9, TNFSF10, TNFSF13B, TNFSF15, TNFSF9, TNNI3, TNS3, TP53I13, TPD52L1, TPSG1, TRABD2B, TRAF5, TRAIP, TRANK1, TRIB2, TRIM22, TRIM62, TRNP1, TRO, TRPC1, TRPM5, TRPS1, TRPV4, TSLP, TSPYL5, TTLL2, TTLL6, TTLL7, TTR, TUBA8, TUSC3, TXK, TYMS, TYW1B, UBE2B, UBE2C, UBE2QL1, UBE2T, UCN3, UCP2, UFSP1, UGT1A10, UGT2A3, UGT2B10, UGT2B11, UHRF1, UNC13A, UNC5A, UNC5C, UNC93A, UPK3B, USP18, VASH1, VASN, VAT1L, VGF, VGLL3, VPS13B, VSIG10L, VSIG2, VSIR, VSNL1, VSTM2L, VTN, WASF3, WBP1, WDHD1, WDR45, WDR62, WDR76, WDR91, WIF1, WIPF1, WIPI1, WNK2, WNT11, WNT7A, WNT9A, WSCD1, XAF1, XDH, XK, XKR8, XRCC2, XRCC4, YBX2, YPEL2, ZBP1, ZBTB2, ZBTB46, ZCCHC18, ZDHHC24, ZFHX4, ZFPM1, ZFYVE16, ZG16B, ZIC1, ZNF101, ZNF154, ZNF185, ZNF239, ZNF257, ZNF300, ZNF367, ZNF415, ZNF423, ZNF431, ZNF469, ZNF486, ZNF530, ZNF532, ZNF600, ZNF618, ZNF682, ZNF703, ZNF724, ZNF726, ZNF732, ZNF737, ZNF85, ZNF860, ZNF888, ZNF90, ZNF93, ZPLD1, ZSCAN18, ZWINT
Column: HEP-73-247-s012.xlsx-IHBD_NO_CHIR_vs_EHBD_Organoids-ENSG_ID
Caption: both IHBD_NO CHIR and EHBD organoids compared to IHBD_CHIR organoids (Fig. 7C; Supporting File **S9**)  File S9  Click here for additional data file

Paper: PMC8641381 (part 5 of 6)
